Paper: PMC3061216
Gene lists read by software from the paper's tables and supplementary files (Rummagene). Names were converted to human gene symbols, whatever the organism studied; row order is not kept.

Column: MI2010-158514.nxml--Unnamed_0
Caption: These results are shown in **Table 5**  Correlations between the serum cytokines, chemokines, and growth factor concentrations in the total cohort of RA patients (n = 140)TNF<.0001IFN-γGM-CSFG-CSFIL-12IL-10IL-7IL-4IL-2IL-1Ra
Genes (6): TNF, IL4, IL10, IL7, IL2, IL6R
